Paper: PMC7007381
Source: Rummagene, which extracts columns of genes from supplementary tables. Genes are given as human symbols even where the study used another organism, and not in the table's order.

Column: v1.xml-Table_2-Gene; v1.xml-Table_4-Gene
Genes (8): TP53, ATM, BRCA2, BARD1, PALB2, CHEK2, BRCA1, CDH1

Column: v1.xml-Table_5-Gene
Genes (12): BRCA1, CDH1, CHEK2, TP53, NBN, STK11, PTEN, BARD1, ATM, BRCA2, BRIP1, PALB2
